Source: Rummagene, which extracts columns of genes from supplementary tables. Genes are given as human symbols even where the study used another organism, and not in the table's order.

Genes (21): AHR, AKR1C1, ALDH3A2, CYP1B1, ENO1, G6PD, GPX4, GSTM3, HMOX1, NQO1, PGD, PHGDH, PKM, PRDX1, PSAT1, RAB6B, S100A10, SLC2A1, SRXN1, TKT, TXN
Column: cells-11-03855.pdf-2-Gene

Paper: PMC9736027
